Gene lists read by software from the paper's tables and supplementary files (Rummagene). Names were converted to human gene symbols, whatever the organism studied; row order is not kept.

Genes (11): AKT1, GSK3B, IKBKB, IL6, JAK1, JUN, NFKB1, NFKBIA, PIK3CA, PIK3CD, PIK3CG
Column: main.nxml--Gene_name
Caption: pathways. Fig. 9 demonstrates that 11 genes were identified through all three disease pathways. **Table 4**  The list of shared genes between three disease pathways and their functionsNFKBIAPIK3CDJUNJAK1AKT1GSK3BIL6PIK3CGNFKB1IKBKBPIK3CA

Paper: PMC9384336
